Gene lists read by software from the paper's tables and supplementary files (Rummagene). Names were converted to human gene symbols, whatever the organism studied; row order is not kept.

Genes (21): AGO1, AQP4, ART1, CACNA2D4, EDEM3, GAPDH, HDC, IMP3, KEL, LDHB, MAPK10, MDH1, MPZ, MTCH2, OAF, OPRK1, OPRL1, PGK1, SYTL2, TPI1, VEGFA
Column: srep32142.nxml--Gene_name
Caption: have been collected that were experimentally verified, independently from large-scale studies. Their predicted properties (**Table 1**)  Structural and interaction properties of validated eukaryotic TR-derived protein extensionsBSC4IMP3PDE2PGK1ART1RPE1TPI1GAPDHKELHDCOAFSXL§SYNHBB1MPZOPRK1OPRL1MAPK10AQP4VEGFASYTL2CACNA2D4MDH1LDHBEDEM3AGO1MTCH2

Paper: PMC4999894
